Paper: PMC11137765
Source: Rummagene, which extracts columns of genes from supplementary tables. Genes are given as human symbols even where the study used another organism, and not in the table's order.

Column: IFSO_10_2340327.nxml-Table_2-Marker_name
Genes (61): IL10RB, CST5, VEGFA, IL10, SLAMF1, HGF, SULT1A1, CCL7, TNFSF10, IL6, CCL20, CSF1, KITLG, LIFR, TNFSF12, TGFA, CCL8, CXCL10, MMP10, CD5, SIRT2, LTA, CXCL1, TNFSF14, NTF3, S100A12, GDNF, CXCL9, CD8A, CCL2, CX3CL1, CD40, IL7, CCL13, IL18, CCL23, OSM, FLT3LG, CDCP1, CCL11, TNFSF11, CXCL6, CD6, NGF, AXIN1, CCL3, IL12B, TNFRSF11B, CCL28, CCL19, CD274, CCL25, CD244, STAMBP, DNER, ADA, FGF19, CXCL5, CCL4, TNFRSF9, CXCL11
